Paper: PMC12335590
Gene lists read by software from the paper's tables and supplementary files (Rummagene). Names were converted to human gene symbols, whatever the organism studied; row order is not kept.

Column: 41467_2025_62487_MOESM4_ESM.xlsx-BioGrid_of_GPIb_alpha_and_beta-Unnamed_2
Genes (80): A4GNT, AMIGO1, APEX1, APP, CALM1, CCDC47, CD3E, CDC50B, CHRNA4, CHRNB2, CHRNB4, CLEC12B, CLEC2D, CLRN2, DDIT3, ENTREP3, F12, FLNA, FLNB, FSHR, GABRE, GP1BA, GP1BB, GP5, GP9, GPM6A, GPR21, HAUS7, HTR3A, HTR3C, IPPK, LDLRAD1, LMBR1L, LPAR1, LRRC55, LRRC8B, LYN, MICAL1, NCAPH, NCF1, NECTIN2, NKAIN1, PBXIP1, PIK3R1, PLD3, PLS1, PRKN, PTGIR, PTK2B, RHOA, RNF123, RPS27A, SAAL1, SCN4A, SELP, SIDT2, SLC22A2, SLC39A12, SLC39A4, SLC39A5, SLC39A8, SMC4, SMIM5, SRC, TGFB1I1, TMEM169, TMEM74, TMEM9, TRAF4, TRDN, TSPAN15, TSPAN17, TSPAN5, TTYH1, UPK1A, VNN2, VWF, YWHAZ, ZACN, ZDHHC12
